Source: Rummagene, which extracts columns of genes from supplementary tables. Genes are given as human symbols even where the study used another organism, and not in the table's order.

Genes (1619): A4GALT, AAK1, ABAT, ABCA1, ABCD1, ABCD3, ABCD4, ABCG1, ABCG8, ABHD12, ABHD16A, ABHD17B, ABL1, ABR, ACAA2, ACADVL, ACE, ACE2, ACIN1, ACKR2, ACKR3, ACP5, ACSS1, ACVRL1, ADAM10, ADAM19, ADAM22, ADAM30, ADAMTS18, ADAMTS8, ADCY1, ADCY3, ADCY5, ADCY8, ADCYAP1, ADGRE2, ADH4, ADH6, ADIPOQ, ADNP, ADORA2A, ADORA2B, ADRA2A, ADRA2B, ADRB2, ADSS2, AGAP1, AGER, AGFG1, AGO1, AGO2, AGR2, AGT, AGTR1, AGTR2, AHCY, AHCYL2, AHI1, AHR, AHSG, AIF1, AK5, AKAP13, AKAP3, AKT1, AKT2, ALB, ALDH7A1, ALDOB, ALG12, ALG14, ALOX15, ALOXE3, AMBRA1, AMIGO2, ANKFY1, ANKH, ANKRD11, ANKRD6, ANKS1B, ANXA1, AP1AR, AP1G1, AP3D1, AP3M1, AP4M1, APBA1, APBB2, APLN, APLNR, APOA1, APOBEC3A, APOC3, APOH, APOL2, APOM, APP, APPL1, ARF6, ARG1, ARHGAP25, ARHGAP33, ARHGEF19, ARID2, ARL13B, ARL6IP1, ARL6IP5, ARPP21, ARRB2, ASAH2, ASAP3, ASB12, ASCL1, ASIC1, ASNS, ASPA, ASS1, ATAD2, ATAD5, ATCAY, ATF2, ATF4, ATF5, ATG4B, ATG7, ATP1A4, ATP1B3, ATP2A2, ATP5MGL, ATP6AP1, ATP6V0C, ATP6V0D1, ATP6V0E2, ATP6V1B1, ATP6V1H, ATP8B1, ATP9B, ATPSCKMT, ATRAID, ATXN1L, AUH, AURKA, AVPR1A, AXL, AZIN1, AZU1, B2M, B3GALNT2, B4GALT7, BAD, BAG3, BAG5, BANF1, BAX, BCAR1, BCL2, BCL2L1, BDKRB2, BDNF, BECN1, BGLAP, BHMT, BICD2, BIN1, BIRC2, BLM, BLOC1S2, BLTP1, BLVRA, BLZF1, BMAL1, BMP4, BMP7, BMPR1A, BMPR1B, BMPR2, BNIP3, BOP1, BPNT2, BRCA1, BRCA2, BRD7, BRSK2, BTBD18, BTBD3, BTC, BTK, BUB3, C12orf57, C1QTNF1, C1QTNF12, CACNA1C, CACNG4, CACNG7, CAD, CALB1, CALCR, CALM1, CALM3, CAMK1, CAMKK2, CAMP, CAMSAP3, CAMTA1, CAP1, CAPN3, CARMIL1, CARTPT, CASS4, CATSPER2, CAV1, CBARP, CBFB, CCAR2, CCDC125, CCDC47, CCDC88B, CCL13, CCL3, CCL5, CCN1, CCND2, CCNJ, CCNO, CCNY, CCR2, CCR5, CCR6, CCR7, CCR9, CCS, CCT5, CD109, CD22, CD226, CD274, CD276, CD34, CD36, CD4, CD47, CD74, CD80, CD83, CD84, CD99L2, CDC27, CDC42, CDC42EP1, CDC42EP2, CDH20, CDK5R1, CDK5RAP2, CDKN1B, CDKN2B, CDKN2D, CDKN3, CDON, CDX1, CDX4, CEACAM1, CEACAM6, CEACAM8, CELF2, CENPM, CENPW, CEP250, CEP290, CEP295, CEP43, CEPT1, CERS2, CERS3, CFAP44, CFL1, CFLAR, CGAS, CGB3, CHCHD1, CHD7, CHEK1, CHIA, CHM, CHMP2B, CHMP4B, CHMP4C, CHRM1, CHRNA3, CHRNA4, CHRNA5, CHRNB3, CHST6, CHSY3, CHUK, CIB1, CIDEA, CITED2, CKLF, CLASP1, CLCN3, CLDN1, CLEC5A, CLK2, CLN6, CLN8, CLOCK, CLTB, CLU, CNGB1, CNOT3, CNOT9, CNR1, CNST, CNTN4, CNTRL, COA1, COL1A2, COL4A4, COL6A3, COL7A1, COLEC10, COMP, COMT, COPS8, CORO1A, CORO1C, COX11, COX6B1, COX7A2, CPEB1, CPLX2, CPLX3, CPNE7, CPS1, CPSF6, CRABP2, CRB3, CRCP, CREB1, CREBBP, CRH, CRHBP, CRIPTO, CRK, CRKL, CRY1, CRYZL2P-SEC16B, CSDC2, CSF1R, CSH1, CSK, CSN2, CSNK1G1, CSNK2A1, CST4, CTDNEP1, CTLA4, CTNNB1, CTNS, CTSH, CTTN, CUL1, CX3CL1, CXADR, CXCL11, CXCL13, CXCL2, CXCL8, CXCL9, CXXC1, CXXC4, CYB5R3, CYBA, CYBB, CYFIP1, CYLD, CYP19A1, CYP1B1, CYP27B1, CYP2J2, CYP4A11, CYP51A1, CYP7A1, CYRIB, DAB2IP, DACT2, DAPK1, DBH, DBI, DBN1, DBP, DCANP1, DCC, DCLK2, DCLRE1B, DCP2, DCTN1, DDX1, DDX6, DEAF1, DEFB104B, DEFB114, DEFB4A, DERA, DERL1, DGKD, DGKQ, DGKZ, DHX9, DISP3, DKK1, DLD, DLG5, DLX6, DMBX1, DMC1, DMRT3, DNAJB5, DNAJC5, DNAJC7, DNASE2, DNM2, DNMT3A, DNMT3L, DNPH1, DOCK1, DOCK4, DPH3, DPYSL4, DRD2, DSCAM, DSCC1, DSEL, DSG2, DSP, DSTN, DUOX1, DUOX2, DUSP1, DUSP10, DUSP15, DUSP18, DUSP3, DUSP5, DUSP6, DVL1, DVL2, DVL3, DYDC1, DYNC1H1, DYNC1I1, DYNC1I2, DYNLT2B, E2F1, EARS2, EBP, ECH1, ECHS1, ECM1, EDN1, EEF1A2, EEF2K, EFNA2, EFNA3, EFNA5, EFNB2, EGLN2, EGLN3, EGR2, EGR3, EIF2AK4, EIF2S1, EIF6, ELANE, ELK1, ELOVL7, EMD, ENTR1, EP300, EPAS1, EPB41L2, EPHA4, EPHA7, EPHX1, EPS15, EPS8L1, ERBB2, ERCC1, ERLIN1, ERN1, ERN2, ESR2, ESRRA, ESRRB, ESYT2, ETS1, ETV2, EXOC6, EXOSC4, EYA1, EYA3, EZH2, F11, F2, F2RL1, F8, FABP4, FADS1, FAM3D, FAM9C, FAN1, FAP, FAS, FAT2, FBL, FBLN5, FBN1, FBN2, FBXO31, FCER1G, FCGR1A, FCGR2B, FCHO2, FEN1, FER, FERMT1, FES, FETUB, FFAR1, FGA, FGB, FGF1, FGF10, FGF4, FGF8, FGFR1, FGL2, FH, FHIT, FHOD3, FKBP1B, FKBP4, FLT1, FMR1, FNDC3A, FOLR3, FOS, FOXA2, FOXA3, FOXF1, FOXF2, FOXG1, FOXJ1, FOXM1, FOXN1, FOXO1, FREM2, FRS2, FRZB, FSCN3, FSHB, FST, FTHL17, FTO, FURIN, FUT8, FXYD3, FXYD4, FZD7, G6PD, GAB1, GABRA5, GABRB3, GABRD, GABRG1, GABRR2, GALNT4, GALR1, GAMT, GAS2, GAS2L1, GAS6, GATA1, GATA3, GATA6, GCGR, GCK, GCLC, GCLM, GCN1, GCNT2, GCSAM, GDF11, GDF15, GDF2, GDF9, GDNF, GEN1, GFI1, GGA2, GGTLC2, GH1, GHRL, GHSR, GIGYF2, GIP, GIPC1, GIT1, GJB1, GJB6, GK, GLA, GLDC, GLE1, GLI1, GLI2, GLMN, GLRB, GLRX, GNL3L, GOLPH3L, GOT2, GPAM, GPER1, GPLD1, GPR149, GPR176, GPR18, GPR21, GPR3, GPR68, GPS2, GRB10, GRB2, GREM1, GRIA2, GRID2, GRIK2, GRIN1, GRIN2A, GRM1, GRM7, GRN, GSC, GSK3B, GSPT1, GSTM1, GSTM4, GSTP1, GTF2B, GTF2F2, GTF2H2, GTF2H3, GTPBP1, GTSF1, GUCY1A1, GZMB, H1-3, H2BC11, H3C13, H3C15, H3C8, HADH, HAMP, HAPLN1, HAS2, HAUS7, HAVCR2, HBB, HBEGF, HBG2, HBQ1, HCLS1, HCRT, HDAC7, HDGFL3, HEBP2, HECW1, HEMK2, HES5, HEXIM2, HFE, HGF, HHLA2, HIC1, HIF1A, HIF1AN, HIPK2, HLA-DQB2, HLA-DRA, HLA-G, HMGA2, HMGB2, HNF1A, HNF4A, HNRNPL, HOMER3, HORMAD1, HOXA11, HOXA4, HOXB7, HOXC9, HPGD, HPGDS, HPN, HPS1, HPS6, HPSE, HRG, HRH4, HSBP1, HSF1, HSP90AB1, HSPA1A, HSPA1B, HSPA4, HSPD1, HTD2, HTN3, HTR1E, HTR2A, HYAL1, HYAL3, HYAL4, IAPP, ICA1, ICAM1, ICE1, ICOSLG, ID2, IFI6, IFITM1, IFNA14, IFNA17, IFNA2, IFNA6, IFNB1, IFNG, IFNLR1, IFT20, IFT52, IFT88, IGF1, IGF1R, IKBKB, IL10, IL12A, IL12B, IL13, IL15, IL17RA, IL18, IL1A, IL1B, IL1R2, IL1RAPL1, IL1RN, IL2, IL20, IL23A, IL27RA, IL34, IL36A, IL36G, IL4, IL4R, IL6, IL6R, ILK, INAVA, ING2, INHA, INO80, INPP5D, INSL3, INSR, INTS13, IPO5, IRAK2, IRAK3, IRF6, IRS1, ITGA2, ITGA6, ITGB1, ITGB1BP1, ITGB2, ITGB3, ITPA, ITPKB, ITPKC, JAGN1, JAK1, JAK2, JAK3, JARID2, JMJD6, JTB, JUP, KANK2, KAT2A, KATNB1, KCNA1, KCNAB2, KCNB1, KCND2, KCNE1, KCNE2, KCNJ11, KCNK1, KCNMA1, KCTD17, KDM5B, KDR, KIF25, KIF26A, KIF26B, KIF5B, KIFC3, KIN, KIR2DL4, KIT, KLF1, KLF4, KLHDC10, KMT2A, KMT2B, KRAS, KRT17, KRT40, KRTAP6-2, LAMA4, LAMP3, LAMTOR5, LBP, LCLAT1, LCN2, LDB1, LDLRAP1, LEF1, LEMD3, LEP, LEPR, LGALS3, LGALS9, LHX5, LIAS, LIF, LILRA2, LIM2, LIMA1, LLGL2, LMNA, LMO2, LMOD1, LNPK, LOXL2, LPAR1, LPAR2, LPL, LPO, LRG1, LRP1, LRP5, LRRC10, LRRC38, LRRC8C, LRRK2, LTB, LY96, LYN, MACC1, MACF1, MAD2L2, MAGEA2, MAGED1, MAGEF1, MALT1, MAN1B1, MAN2A1, MAP1A, MAP2K1, MAP2K2, MAP2K6, MAP3K5, MAP4, MAP4K5, MAPK14, MEAK7, MECP2, MED1, MEF2C, MEF2D, MEIOB, MERTK, MET, METTL1, METTL21A, MFAP4, MID1, MIEF2, MINK1, MKKS, MLH1, MLLT6, MMACHC, MME, MMP14, MMP19, MOCS2, MORC2, MPC1L, MRNIP, MRPL11, MRPL46, MRPL52, MRPS14, MRPS18A, MRPS2, MRTFB, MSH2, MSTN, MSX1, MSX2, MT3, MTCL1, MTERF4, MTOR, MTPN, MTRR, MUC6, MUC7, MXD4, MYADM, MYB, MYBL2, MYH2, MYH8, MYL3, MYO1C, MYOCD, MYOG, N4BP2L2, NAF1, NAGLU, NALCN, NAP1L5, NBL1, NBN, NCEH1, NCOR1, NCR3, NCS1, NCSTN, NDFIP1, NDRG2, NDRG4, NDST1, NDUFA8, NDUFB7, NDUFS1, NDUFV3, NELFA, NETO1, NETO2, NEURL1, NEUROD1, NF1, NF2, NFAM1, NFAT5, NFATC2, NFE2L1, NFKB1, NFKBIA, NFKBIE, NGRN, NKX6-1, NLRP12, NLRP2, NLRP3, NMD3, NOC2L, NOD1, NOD2, NODAL, NONO, NOP53, NOS1, NOS1AP, NOS2, NOTCH1, NPAS4, NPPC, NPS, NPY2R, NPY5R, NR1H2, NR1H4, NR2E1, NR2F2, NRAP, NRCAM, NRIP1, NRK, NSMF, NT5C1A, NTF3, NTRK2, NTRK3, NTSR1, NUDT16, NUP133, NUP155, NUP58, NUP85, NUP88, NUPR1, NUS1, OAS3, OBSL1, ODAM, OGDH, OLFM1, OLFM4, ONECUT1, OPRK1, OPRM1, OR10T2, OR52W1, OR6N1, ORMDL3, OSBPL5, OSGEP, OTOP1, OVOL2, OXA1L, OXT, OXTR, P2RX7, P2RY1, P2RY4, P2RY6, PACSIN2, PACSIN3, PAGR1, PAIP2, PAK3, PAK4, PALS1, PAPOLA, PARK7, PARP1, PAWR, PAX8, PAXIP1, PCBP2, PCDH11X, PCDH17, PCDH8, PCK1, PCLO, PCNA, PCP2, PCSK5, PDCD10, PDCD4, PDCD5, PDE12, PDE2A, PDGFRA, PDGFRB, PDHB, PDPK1, PDPN, PEAK1, PECAM1, PER2, PFKFB2, PFN1, PGLYRP2, PGLYRP3, PGR, PHB2, PHC1, PHKA2, PHOX2B, PID1, PIGA, PIGQ, PIGU, PIH1D1, PIH1D2, PIK3C2A, PIK3CB, PIK3IP1, PIK3R6, PIM1, PIN1, PIP4K2A, PIP4K2C, PISD, PKD1L2, PKD2, PKIG, PKP3, PLA2G10, PLA2G1B, PLA2G2F, PLA2G3, PLA2G5, PLA2R1, PLAUR, PLBD1, PLCL2, PLD1, PLEK, PLEK2, PLK1, PLK2, PLK3, PLPPR5, PMAIP1, PML, PNPT1, POLL, POLR1B, POLR2E, POLR2H, POLR2L, PORCN, POSTN, POTEJ, POU1F1, POU2F1, PPARGC1A, PPAT, PPFIA3, PPHLN1, PPID, PPME1, PPP1CB, PPP1R11, PPP1R17, PPP1R1B, PPP1R3D, PPP1R3G, PPP1R9A, PPP2R5A, PPP3CA, PRDM5, PRDM8, PRDX3, PRKACA, PRKACG, PRKAG2, PRKCA, PRKCD, PRKCZ, PRKD2, PRKN, PRKRA, PRKX, PRMT7, PRODH2, PROM1, PROX1, PRSS1, PRSS21, PRXL2C, PSEN1, PSMA5, PSMB9, PSMC3, PSMC5, PSMD10, PSMD13, PSMD2, PSMD3, PSMD4, PSMD5, PTCD2, PTCH1, PTEN, PTGDS, PTGER2, PTGER4, PTK2, PTK2B, PTPMT1, PTPN1, PTPN11, PTPN12, PTPN22, PTPN23, PTPRC, PTPRJ, PTTG1, PVRIG, PYCARD, PYGL, PYHIN1, QSOX1, RAB10, RAB27B, RAB31, RAB3C, RAB3D, RAB6A, RAB7B, RABL2B, RAC2, RACGAP1, RAD21, RAET1G, RALA, RANBP2, RARA, RASSF1, RB1, RBCK1, RBFOX1, RBMY1B, RBP4, RBPJ, RBPMS, RBSN, RC3H1, RCC1, RDH12, RDH8, RDX, REC8, REG1A, RELA, RELB, REST, RFC1, RFX3, RGS4, RHCG, RHOA, RHOJ, RHOQ, RHOXF1, RIMS1, RIMS4, RIPPLY2, RLF, RMP64, RND1, RNF113A, RNF157, RNF8, ROBO2, ROBO3, ROCK1, ROCK2, RORB, RPA3, RPA4, RPE65, RPL10, RPL18A, RPL24, RPL28, RPL39L, RPLP0, RPS6KA5, RPS6KB1, RSL1D1, RSPH1, RTEL1, RTL10, RTP3, RUVBL2, RYR1, S100A9, S1PR2, SACK1D, SALL4, SCAI, SCAMP5, SCN2A, SCN2B, SCN5A, SCNN1D, SDC2, SEC13, SEC16A, SEMA3B, SEMA4A, SEMA4D, SEMA4F, SEMA6C, SENP2, SEPHS1, SERINC3, SERPINA1, SERPINB3, SERPINE1, SERPINF2, SESN3, SETD2, SETD7, SETDB2, SETX, SF3A3, SF3B2, SFN, SFR1, SFRP1, SFRP2, SFRP4, SHANK1, SHH, SHLD2, SHMT1, SHOX2, SHROOM1, SHROOM3, SIPA1L1, SIRPA, SIRT1, SIRT2, SIX1, SIX2, SIX3, SIX4, SLC12A5, SLC17A6, SLC19A2, SLC1A3, SLC1A4, SLC1A6, SLC24A4, SLC25A18, SLC25A5, SLC26A5, SLC26A8, SLC30A1, SLC30A7, SLC30A8, SLC35E2B, SLC35G1, SLC36A1, SLC37A4, SLC38A6, SLC39A1, SLC5A12, SLC6A2, SLC6A4, SLC8B1, SLC9C2, SLF1, SLIT2, SLITRK5, SLMAP, SLX4, SLX9, SMAD3, SMAD4, SMAD7, SMCHD1, SMG5, SMG6, SMO, SMOC2, SMPDL3B, SMURF2, SNAI1, SNAP23, SNCA, SNX16, SNX25, SOCS2, SOCS5, SOCS7, SORBS1, SORL1, SOS1, SOS2, SOX11, SOX17, SOX6, SOX8, SOX9, SPAG5, SPAM1, SPDEF, SPEG, SPG11, SPHK2, SPINT2, SPINT3, SPON1, SPRED1, SPRR4, SPTBN2, SRC, SREBF1, SRF, SRR, SRSF1, SRSF3, SRSF6, SRY, SS18L1, SSC5D, SSH1, SSX2IP, STAP1, STAR, STARD3, STARD4, STAT5A, STK25, STMN1, STOM, STOML2, STRA6, STX17, STX1A, STX1B, STX3, STX4, STXBP1, STYX, STYXL1, SUFU, SULF2, SULT1A1, SULT1B1, SULT1C4, SULT2A1, SUMO3, SWAP70, SYK, SYT11, SYT17, SYT2, SYT4, SYT9, TAB1, TACC3, TACSTD2, TAF1, TAF1A, TAF9, TAFA3, TAOK1, TBC1D10C, TBC1D20, TBC1D23, TBC1D3I, TBC1D7, TBK1, TBL1X, TBL2, TBP, TBPL1, TBX1, TBX20, TBX5, TBX6, TBXA2R, TBXT, TCF7L2, TEC, TEKT4, TENM4, TENT4A, TEX12, TFAP4, TGFB1, TGFB2, TGFB3, TGFBR3, THADA, THBS1, THOC1, THOC3, TIAM1, TIGAR, TLR1, TLR2, TLR3, TLR6, TLR7, TMBIM4, TMC2, TMED2, TMED6, TMEM119, TMEM150A, TMOD2, TMSB15A, TMTC3, TNF, TNFRSF10A, TNFRSF10B, TNFRSF13B, TNFRSF13C, TNFRSF14, TNFRSF4, TNFSF11, TNNI3, TNNI3K, TOGARAM1, TOMM40L, TOMM7, TONSL, TP53BP1, TP53INP2, TPO, TPP1, TPPP, TPR, TPX2, TRABD2A, TRAK1, TRAPPC10, TREM2, TREX1, TRIM3, TRIM32, TRIM33, TRIM38, TRIM40, TRIM58, TRIM62, TRIM71, TRMT10B, TRMT9B, TRPM4, TRPV4, TSC1, TSG101, TSN, TSPAN6, TSPO, TSPYL6, TTL, TUBB2B, TUBB4B, TUBGCP4, TWF2, TWNK, TXNIP, TYR, TYSND1, UBB, UBE2B, UBE2C, UBE2K, UBR5, UBXN10, UCN, UCP3, UGDH, ULBP2, UNC119, UNC13D, UPF1, USP12, USP28, USP7, UTP20, UVRAG, VAV3, VCP, VDAC2, VDR, VIL1, VIP, VLDLR, VPS13C, VPS37A, VPS4B, VPS54, VSIG4, VTI1B, VWC2, WDR35, WFDC2, WHAMM, WIPI1, WNK4, WNT11, WNT3A, WNT4, WNT5A, WNT6, WNT7B, WRAP73, WWC3, XBP1, XDH, XIAP, XIRP1, XRCC1, XRCC3, XRN1, YBX3, YEATS4, YWHAB, ZBTB1, ZBTB7B, ZC3H8, ZC3HC1, ZCCHC3, ZDHHC24, ZEB2, ZFAND2B, ZFPM2, ZFYVE27, ZNF205, ZNF501, ZNRD2
Column: bt-30-1-98-supple2.xlsx-GO_BP-Unnamed_57

Genes (1599): A1CF, AADAT, AANAT, ABAT, ABCB1, ABCD4, ABHD17B, ABHD6, ABL1, ABL2, ACAA2, ACACB, ACADL, ACADVL, ACAT1, ACE, ACE2, ACER1, ACHE, ACOT2, ACTB, ACTN3, ACTN4, ACVR1, ACVR1C, ADAM17, ADAM29, ADAM9, ADCY3, ADCY7, ADCYAP1, ADCYAP1R1, ADGRE2, ADGRF1, ADH5, ADH7, ADIPOQ, ADIRF, ADM, ADNP, ADORA1, ADORA2A, ADRA1B, ADRA2A, ADRA2C, ADRB2, ADRB3, AFF2, AGAP3, AGER, AGO4, AGT, AGTR1, AGTR2, AHCY, AHI1, AIF1, AIM2, AKAP13, AKR1B1, AKR1B10, AKR1C1, AKT1, AKT2, ALDH1A1, ALDH1A3, ALOX15, ALOXE3, AMELX, AMPD1, ANAPC4, ANG, ANKIB1, ANO1, ANXA2, ANXA3, ANXA5, ANXA8L1, AP1G1, AP2A1, AP3B2, APBA1, APBA2, APC, APOA2, APOA5, APOC4, APP, APPBP2, APPL2, AQP9, AR, ARC, ARFGAP1, ARG1, ARHGAP33, ARHGEF9, ARIH2, ARL2, ARNT, ARTN, ASAP1, ASAP3, ASMT, ASXL1, ATAD5, ATCAY, ATE1, ATF3, ATF7, ATG14, ATM, ATOH1, ATP1A1, ATP1A2, ATP1B1, ATP2B4, ATP5F1B, ATP6V1A, ATP6V1B1, ATP6V1C1, ATP8B3, ATR, AURKA, AURKB, AVP, B4GAT1, BAG6, BAK1, BATF2, BAX, BAZ1B, BBC3, BBS5, BCKDK, BCL2, BCL2L2, BCL3, BDH2, BDNF, BET1, BEX3, BGLAP, BICD1, BICD2, BID, BIRC3, BIRC5, BIRC6, BLVRB, BMF, BMP10, BMP2, BMP4, BMP7, BMP8A, BMPR2, BNIP3L, BPTF, BRCA1, BRCC3, BRD7, BRSK2, BST2, BTBD3, BTBD9, BTG2, BTN2A2, BTNL3, C1QA, C1QBP, C1QTNF1, C1QTNF4, C2, C9orf72, CACNA1D, CACNB3, CADM1, CALCA, CALM1, CAMK2A, CAMK2N1, CAMK4, CAMSAP3, CAPZA3, CAPZB, CARD16, CARMIL2, CARTPT, CASP2, CASP8, CASQ1, CASQ2, CASTOR2, CAV2, CAV3, CAVIN1, CBR4, CBY1, CCDC88B, CCKBR, CCL14, CCL19, CCL26, CCL27, CCL3, CCL3L1, CCL5, CCL7, CCL8, CCN2, CCN3, CCND3, CCNO, CCR3, CCR5, CCR6, CCR7, CCT3, CCT7, CD160, CD200R1, CD226, CD28, CD300A, CD38, CD3E, CD40, CD53, CD55, CD80, CD84, CD86, CDA, CDC40, CDC42EP4, CDH1, CDH19, CDHR3, CDK5, CDK5R2, CDKN2B, CDKN2C, CDT1, CEACAM1, CEACAM5, CEACAM8, CENPE, CENPL, CENPO, CENPP, CEP131, CEP250, CERS1, CFAP44, CFHR1, CFLAR, CHAC1, CHD3, CHEK2, CHGA, CHI3L1, CHL1, CHMP2A, CHMP3, CHMP4A, CHMP4B, CHMP6, CHN1, CHPF, CHRM1, CHRM2, CHRNA7, CHRNB4, CHST11, CIP2A, CISH, CKS1B, CLC, CLCF1, CLCN3, CLCN6, CLDN18, CLEC4D, CLIC6, CLK3, CLTC, CMKLR1, CMPK2, CMTM5, CNMD, CNOT4, CNOT7, CNR1, CNTF, CNTNAP2, COA5, COBL, COCH, COL8A1, COL9A3, COMMD1, COPS5, CORO1A, CORO1C, COX6C, CPE, CPEB2, CPLX1, CPT1A, CR1, CRAT, CREB1, CREBBP, CRH, CRHR1, CRIP1, CRK, CRKL, CRYAA, CRYAB, CRYGD, CSF1, CSF1R, CSH2, CSN2, CSNK1D, CSPG5, CSRP3, CST4, CST5, CTCF, CTNNB1, CTNNBIP1, CTNND1, CTPS2, CTRB2, CX3CR1, CXCL10, CXCL12, CXCL13, CXCL3, CXCL5, CXCL8, CXCR6, CYBB, CYCS, CYLD, CYP11A1, CYP26B1, CYP27B1, CYP2E1, CYP4A11, CYP4F2, CYP7A1, CYP8B1, DAB2, DACT1, DAND5, DAP, DBF4B, DBX1, DCANP1, DCN, DCT, DCTN1, DDB1, DDC, DDIAS, DDIT3, DDX17, DDX39B, DDX3X, DDX4, DDX52, DEFA1, DERL3, DGAT2, DGKE, DGKK, DGKQ, DHCR24, DHX36, DHX8, DIAPH1, DIAPH2, DIO3, DISP1, DKK1, DKKL1, DLC1, DMD, DMRT1, DMRT2, DMRT3, DMRTA2, DNAH11, DNAH7, DNAJB2, DNAJC19, DNM3, DPEP1, DPH3, DPYD, DRD4, DRG1, DSPP, DUOXA2, DUSP1, DUSP2, DUSP3, DUSP6, DUSP7, DVL1, DVL2, DVL3, DXO, DYNC1I2, DYNC1LI2, DYNLRB2, DYSF, DZIP1, ECHDC2, ECHS1, EDF1, EDN1, EDN3, EEF1E1, EEF2, EFEMP1, EFNA1, EFNA5, EFNB2, EFNB3, EGFR, EGLN2, EGLN3, EHD3, EIF2AK1, EIF2AK4, EIF4EBP1, EIF4G1, EIF5A, ELK1, ELMOD2, ELP4, EMP2, ENDOG, ENHO, ENO1, ENPP1, ENTPD5, EP300, EPB42, EPCAM, EPHA2, EPHA4, EPHA5, EPHA8, EPHB1, EPHB2, EPHX1, EPS15, ERBIN, ERCC2, ERCC6, EREG, ERLIN1, ERRFI1, ESRRA, ESRRB, ESRRG, ESYT1, ETF1, ETNK2, ETV5, EXOC5, EXOSC10, EZH2, EZR, F12, F2, F2R, F9, FABP1, FADD, FAM107A, FAM20C, FAM3C, FAM89B, FANCB, FASTKD2, FBXL17, FBXO2, FBXO22, FBXO5, FBXO6, FBXO7, FBXW7, FCER1G, FCGR2A, FCGR2B, FCRL3, FDX2, FES, FFAR3, FGB, FGD4, FGF1, FGF10, FGF19, FGF22, FGF5, FGF8, FGF9, FGFR1, FGFR2, FGFR4, FGG, FHL1, FIBP, FKBP4, FKBP5, FLNA, FLT3, FMN1, FMR1, FN1, FNBP1L, FNIP2, FNTB, FOLR1, FOXF1, FOXN1, FOXN3, FOXO1, FOXO3, FPR2, FRS2, FRZB, FSD1, FSHB, FTO, FUT9, FXYD2, FZD10, FZD2, FZD6, G6PC1, GABPA, GABRB2, GABRE, GABRG2, GADD45G, GAL, GAL3ST1, GAP43, GAPDH, GART, GATA1, GATA2, GATA4, GATA5, GBA2, GBP1, GBX1, GCDH, GCGR, GCKR, GCLM, GCNT3, GDF10, GDF2, GDF7, GDI1, GDNF, GGT6, GGT7, GHRHR, GHRL, GIP, GIPR, GJA1, GJA10, GJB2, GJB6, GK2, GLB1, GLDC, GLG1, GLI3, GLIPR1L1, GLRA1, GLRX, GML, GNAI2, GNMT, GOLGA4, GOLPH3L, GPC4, GPD1L, GPER1, GPR17, GPR174, GPR4, GPR52, GPR55, GPRASP1, GPX1, GREM1, GRIA3, GRIN2B, GRK2, GRM8, GRP, GSK3A, GSK3B, GSPT1, GSTM2, GSTM5, GTF2B, GTF2F1, GTF2H4, GTSE1, GZMM, H1-4, H2AX, H2BC12, H2BW2, H3C12, H4C16, HACD1, HADH, HAND2, HAVCR2, HAX1, HBB, HBQ1, HBS1L, HBZ, HCLS1, HCN2, HCRT, HDAC2, HDAC4, HDAC7, HEATR5A, HERC5, HES5, HEXIM1, HGF, HIF1A, HIPK2, HIPK4, HK1, HLA-DPA1, HLA-DRA, HLA-DRB1, HLF, HLX, HMGB1, HMGB2, HMGB3, HMMR, HMOX1, HNRNPA0, HNRNPA1, HNRNPD, HNRNPK, HNRNPU, HOMER2, HORMAD1, HOXA2, HOXA5, HOXC10, HOXC11, HOXD13, HRG, HSD17B7, HSD3B7, HSF1, HSP90AA1, HSP90B1, HSPA1B, HSPA4, HSPA5, HSPA8, HSPA9, HTATIP2, HTR1A, HTR1F, HTR2A, HTR2B, HTR2C, HYAL1, HYAL2, HYOU1, ICAM1, ICOS, ID1, ID4, IFI27, IFIH1, IFNA16, IFNA21, IFNA7, IFNB1, IFNG, IFT172, IFT54, IGF1, IGF2, IHH, IK, IKZF3, IL10, IL12B, IL12RB1, IL13, IL15, IL17A, IL17F, IL18, IL19, IL1A, IL1B, IL1R1, IL2, IL36B, IL4R, IL5, ILF3, ILK, ING4, INHA, INHBA, INKA1, INPP5K, INS, INSL3, INSR, IPO5, IQGAP1, IQGAP3, IRF1, IRF7, ISL2, ITGA1, ITGA2, ITGA4, ITGB1, ITGB3, ITGB4, ITGB5, IVD, JADE3, JAG1, JAK2, JAK3, JMY, JSRP1, JUN, KAT2B, KAT5, KAT7, KBTBD8, KCNA5, KCND3, KCNJ11, KCNK3, KCNMB4, KCNN4, KCNQ1, KDR, KEL, KHK, KICS2, KIF14, KIF26B, KIF4B, KIF5B, KIN, KIR3DL1, KIT, KITLG, KLF10, KLF4, KLHL24, KLHL3, KLHL40, KLRK1, KRAS, KRT1, KRT18, KRTAP6-3, KRTCAP2, LAMA5, LAMP3, LAMTOR5, LARGE1, LCP1, LDB3, LDLR, LDLRAP1, LEF1, LEFTY1, LEFTY2, LEP, LEPROT, LGALS9, LGR4, LIAS, LILRA2, LILRB1, LIMS1, LIN28B, LIPA, LLGL1, LMF1, LMOD2, LMTK2, LMTK3, LPAR1, LPCAT1, LRG1, LRP1, LRP8, LRRC7, LRRK2, LRRTM2, LRTM2, LTF, LURAP1L, LYPD1, LYPLA2, M6PR, MACF1, MACROH2A1, MAD2L2, MAGED1, MALT1, MAP1A, MAP3K3, MAP3K5, MAP4K1, MAPDA, MAPK11, MAPK12, MAPK13, MAPK7, MAPKAPK2, MAPKAPK5, MAPKBP1, MAPRE2, MARVELD3, MAT2B, MATK, MAVS, MAX, MBTPS1, MDFIC, MDK, MDM2, MDM4, MECP2, MEF2A, MEFV, MEGF8, MEIS1, MEOX1, MESP1, MESP2, MET, METTL14, METTL6, MFRP, MIA3, MIB1, MICB, MIEF2, MLLT6, MLN, MLYCD, MMACHC, MMP14, MMP16, MMP28, MMUT, MPC2, MPG, MRE11, MRGPRX2, MRPL18, MRPL37, MRPS10, MRPS17, MRPS25, MRTFA, MSH2, MSH4, MSH6, MSTN, MSX2, MT-CO1, MT3, MTCL1, MTCL2, MTHFD1, MTNR1B, MTOR, MTPN, MUC1, MUC13, MUC17, MUC7, MUL1, MYB, MYC, MYCBP2, MYH3, MYL1, MYO18A, MYO5A, MYOZ2, N4BP2L2, NAB1, NAPB, NAXE, NCBP1, NCK1, NCOA3, NCOA6, NCOR1, NCOR2, NCSTN, NDNF, NDRG4, NDUFA1, NDUFA9, NDUFB8, NDUFS4, NECTIN1, NEK4, NETO1, NEURL1, NEUROD1, NEXMIF, NF1, NFASC, NFATC4, NFE2L1, NFKB1, NFKBIL1, NFYA, NINL, NISCH, NKX2-2, NKX2-6, NLE1, NLGN1, NLGN3, NLK, NLRP10, NME1, NMT1, NMUR2, NOD1, NOG, NOP14, NOS3, NOSTRIN, NOTCH1, NOX1, NOXO1, NPC1L1, NPEPPS, NPFF, NPHP3, NPTN, NPY, NPY5R, NQO1, NR4A1, NR4A3, NR6A1, NRARP, NRCAM, NREP, NRK, NSMCE2, NSUN4, NT5C2, NTF3, NTRK2, NTRK3, NTSR1, NUMA1, NUP107, NUP62, NUP98, NUS1, NXPH4, OAZ3, OGT, OPHN1, OPRL1, OR1I1, OR56A4, OR6P1, OR9A4, ORC1, ORM1, OSBPL8, OSBPL9, OSR2, OTC, OTOL1, OTUD1, OXR1, OXT, OXTR, P2RX1, P2RX7, P2RY1, P2RY12, P2RY6, P2RY8, P4HB, PABPC1, PAK1, PANK2, PANX1, PARK7, PARP14, PAWR, PAX2, PAX5, PAX6, PAXIP1, PC, PCDH17, PCID2, PCK1, PCK2, PCSK6, PCSK9, PDCD10, PDCD5, PDE10A, PDE1A, PDE4B, PDE8A, PDGFRA, PDGFRB, PDK1, PDLIM5, PDPK1, PDPN, PDXDC1, PDZD8, PELI3, PELO, PERP, PEX2, PF4, PFKFB3, PFN2, PGAP2, PGF, PGLYRP2, PGLYRP3, PGM2, PHB1, PHB2, PHF14, PHGDH, PHKB, PIBF1, PICALM, PID1, PIGC, PIK3R1, PIK3R4, PIK3R6, PIN1, PINK1, PIP4K2C, PIP5KL1, PITX3, PKD2, PKN1, PKP2, PLA2G1B, PLA2G2A, PLA2G3, PLA2G4A, PLAT, PLCG1, PLCG2, PLK1, PLK2, PLK5, PLN, PLOD3, PLP1, PLPP3, PLPP7, PLXNB2, PML, PNKD, PNPLA3, PNPLA8, POLM, POLR2F, POLR2I, POLR3F, POM121, PON1, POPDC1, POU2F2, POU3F3, POU4F1, PPARD, PPARGC1A, PPFIA4, PPHLN1, PPP1CC, PPP1R14D, PPP1R1C, PPP1R9A, PPP1R9B, PPP2CA, PPP3CA, PRDM14, PRDM4, PRDX2, PRDX3, PRICKLE1, PRIMPOL, PRKAA1, PRKACA, PRKCD, PRKD2, PRKG2, PRKN, PRMT2, PRRX1, PRSS2, PRTN3, PSEN1, PSMA6, PSMA8, PSMB10, PSMC4, PSMC6, PSMD11, PSMD3, PSMD4, PSMD5, PSMD7, PSME1, PSME4, PSTK, PTEN, PTGER4, PTGIS, PTGS2, PTK2, PTK2B, PTPN13, PTPN2, PTPN22, PTPRC, PTPRJ, PTPRM, PTX3, PXDN, PXYLP1, PYCARD, PYCR1, PYCR3, PYGM, RAB10, RAB1A, RAB3A, RAB3GAP1, RAB5C, RAB7B, RAC2, RAE1, RAG1, RANBP3L, RANGAP1, RANGRF, RAP1A, RARA, RASA3, RB1, RBL2, RBM24, RBMY1J, RBPJ, RDH11, REG3A, RELA, REM2, RESF1, RET, RETN, RGS10, RGS2, RHEB, RHOA, RHOU, RIC8A, RIF1, RIMBP2, RIMS1, RIMS2, RIOK2, RIPK1, RIPK2, RIPOR2, RND1, RNF113A, RNF138, RNF139, RNF31, RNPS1, ROCK1, ROCK2, RORA, RPA1, RPL11, RPL19, RPL26, RPL29, RPL5, RPLP1, RPS27A, RPS3, RPS6KB1, RPS6KB2, RREB1, RRP8, RS1, RSAD2, RSPO2, RTEL1, RTKN2, RTN4RL1, RUNX1, RUNX2, RUVBL2, RXFP2, RYR3, S100A10, S1PR1, S1PR2, SALL4, SAMD4B, SAMD5, SASH3, SAV1, SBDS, SCARB1, SCN11A, SCN3A, SCN4B, SCNN1A, SCNN1G, SCRIB, SDC4, SDE2, SDHAF4, SDK1, SEBOX, SEMA3G, SEMA4B, SEMA4D, SEMA6B, SEMA6C, SEMA6D, SENP3, SERINC1, SERINC3, SERPINA12, SERPINA3, SERPINB1, SERPINE2, SERPINF1, SESN2, SETMAR, SETX, SFN, SFRP1, SFRP2, SGCD, SGCZ, SGO2, SGPP1, SH3RF1, SHANK2, SHH, SHLD1, SHMT1, SHMT2, SHPK, SIPA1L1, SIRT1, SIRT2, SIX2, SKI, SLAIN2, SLC12A6, SLC1A3, SLC1A5, SLC1A7, SLC22A12, SLC24A2, SLC25A19, SLC25A2, SLC25A24, SLC25A25, SLC25A30, SLC25A38, SLC25A5, SLC25A6, SLC26A11, SLC26A2, SLC30A9, SLC31A1, SLC34A2, SLC35A2, SLC38A8, SLC46A2, SLC5A8, SLC6A18, SLC7A11, SLC7A9, SLC9A1, SLC9A9, SLCO3A1, SLITRK1, SLITRK5, SMAD3, SMAD6, SMAD7, SMO, SMPD3, SMR3B, SMU1, SMUG1, SNCA, SNF8, SNW1, SNX17, SNX6, SOCS1, SOCS4, SOD1, SOX11, SOX4, SP100, SP3, SPAG5, SPART, SPATA22, SPATA25, SPHK2, SPRY2, SPTBN4, SRC, SRD5A3, SREBF2, SRF, SRPX2, SRR, SRSF5, SRSF6, SRSF7, SSTR4, ST8SIA6, STAT3, STAT5B, STATH, STC1, STIL, STIMATE, STK25, STK3, STK38, STK40, STMN2, STMND1, STOM, STOML2, STON2, STOX1, STX3, STX4, STXBP1, STYXL1, SUCLG2, SUFU, SULT1A3, SULT1B1, SUMO2, SUSD5, SVIP, SYCE2, SYS1, SYT1, SYT15, SYT2, SYT9, SYTL2, TAB1, TAB2, TAC1, TACC3, TADA2B, TAF1, TAF11, TAF1C, TAF9, TAFA4, TAL1, TARDBP, TBC1D13, TBC1D20, TBK1, TBX1, TBX20, TBX21, TBX5, TCF15, TCP1, TDRD5, TDRD9, TEKT1, TENT4B, TERF1, TERT, TET1, TEX11, TFDP1, TGFB1, TGFB2, TGFBR1, TGFBR2, TIGIT, TIMM17A, TIMM50, TIMP4, TIPIN, TIRAP, TJP2, TLE5, TLR2, TLR3, TLR4, TLR6, TLR8, TLR9, TLX2, TMC1, TMC8, TMED2, TMED9, TMEM102, TMEM108, TMEM126B, TMEM150A, TMEM150C, TMOD1, TMSB4X, TNFAIP3, TNFRSF11A, TNFRSF13B, TNFRSF13C, TNFSF13B, TNFSF14, TNFSF4, TNIK, TNKS, TNNI3K, TNNT2, TNR, TNRC6A, TOPBP1, TPI1, TRAF2, TRAK1, TRAPPC2, TRAPPC6A, TREM2, TRH, TRIB3, TRIM16, TRIM32, TRIM9, TRIOBP, TRIP11, TRIP13, TRIP4, TRMU, TRPM1, TRPM4, TRRAP, TSNARE1, TSNAX, TSPYL6, TTBK1, TTF1, TWF1, TYRP1, TYW1B, UBA5, UBB, UBC, UBD, UBE2A, UBE2C, UBE2D2, UBE2E3, UBL4B, UBQLN1, UBQLN2, UBXN2B, UFL1, UGT1A1, ULBP1, UNC13A, UPP2, UQCC3, UQCRC1, USP16, USP20, USP33, USP39, USP46, USP47, USP50, VANGL2, VAT1, VCAM1, VIL1, VILL, VIT, VPS13C, VPS26C, VPS4A, VPS54, VSX1, WAPL, WAS, WDHD1, WDR11, WDR45B, WDR81, WHAMM, WHRN, WNT1, WNT11, WNT16, WNT2, WNT2B, WNT4, WNT5A, WNT7B, WNT8B, WNT9A, WRNIP1, WWC1, WWP1, WWP2, XCL1, XDH, XIRP2, XRRA1, YBX2, YWHAE, ZBTB1, ZBTB17, ZBTB46, ZC3HAV1, ZDHHC23, ZDHHC4, ZFP14, ZFP36, ZFP36L1, ZFPM1, ZFPM2, ZFYVE27, ZNF207, ZNF521, ZNF580, ZP4
Column: bt-30-1-98-supple2.xlsx-GO_BP-Unnamed_58

Paper: PMC8724844 (part 32 of 138)
